Paper: PMC6714212
Gene lists read by software from the paper's tables and supplementary files (Rummagene). Names were converted to human gene symbols, whatever the organism studied; row order is not kept.

Column: JCMM-23-6260-s009.doc-0-Target
Caption: Biosystems in a PCR system (CFX Connect; Bio‐Rad). Target sequences were listed in Table **S1**  Click here for additional data file
Genes (5): LCN2, IL6, FABP4, HAVCR1, GAPDH
